Paper: PMC4845430
Source: Rummagene, which extracts columns of genes from supplementary tables. Genes are given as human symbols even where the study used another organism, and not in the table's order.

Column: 13104_2016_Article_2023.nxml--Unnamed_0
Caption: cancer research. Related to these genes, more detailed information is listed in Appendix: Table **11**  Top 10 genes are mentioned by each countryESR1PGREGFCDKN2ASLC20A2BRCA1CYP19A1KRT75TKTERBB2CTSDBRCA2INSABCB1BCL2L14ARL11
Genes (10): ACAD9 BRCA1 CDH1 CDKN2A EGF ERBB2 ESR1 HFE PGR SLC20A2

Column: 13104_2016_Article_2023.nxml--Unnamed_3
Genes (10): ACAD9 CDH1 CDKN2A EGF ERBB2 ESR1 MAPK10 PGR SLC20A2 TKT

Column: 13104_2016_Article_2023.nxml--Genes_that_share_more_diseases_with_this_gene
Genes (77): ABCB1 ACE ACO1 AGT AKT1 ALB BCL2 BDNF BRCA2 BRIP1 CALCA CAT CCND1 CD19 CDH1 CNR1 CRH CSF3 CTNNB1 CXCL8 CYP17A1 CYP19A1 EFEMP1 EGF EGFR ENO1 ERBB2 ESR1 ESR2 FTL GDNF HMOX1 HRAS HSD17B1 IFI35 IFI44 IFI6 IFNA10 IFNG IGF1 IGFBP1 IGFBP6 IGLL1 IL11 IL12B IL13 IL17A IL1A IL1B IL5RA IL6 INS KLK1 KNG1 KRAS LCN2 LRRC8A MET MGMT MKI67 MMP2 MMP9 NOS2 PDGFA PHB1 POMC PTEN PTGS2 SOD2 STAT3 STAT5A TAC1 TGFB1 TGM2 TNF TNFSF10 TP53

Column: 13104_2016_Article_2023.nxml--Country_name
Genes (18): ABCB1 ACAD9 BCL2 BCL2L14 BRCA1 BRCA2 CASP3 CDKN2A CEACAM3 CYP19A1 EGF ERBB2 ESR1 INS MYLIP PGR SLC20A2 TKT

Column: 13104_2016_Article_2023.nxml--Gene_name
Genes (16): ABCB1 ARL11 BCL2L14 BRCA1 BRCA2 CDKN2A CTSD CYP19A1 EGF ERBB2 ESR1 INS KRT75 PGR SLC20A2 TKT
